Paper: PMC2574701
Gene lists read by software from the paper's tables and supplementary files (Rummagene). Names were converted to human gene symbols, whatever the organism studied; row order is not kept.

Column: v1.xml-Table_I-Gene
Genes (23): ABAT ABCG1 ADCY1 ADRA1A ARRB2 DRD1 GABRA3 GABRB2 GRIA1 GRIA3 GRIN2B GRIN2D GRM1 GRM4 GRM7 HTR1E HTR4 QDPR SLC1A2 SLC1A3 SLC6A3 TH TPH1
